Gene lists read by software from the paper's tables and supplementary files (Rummagene). Names were converted to human gene symbols, whatever the organism studied; row order is not kept.

Genes (9): DNMT3A FLT3 IKZF1 KRAS NPM1 PRPF8 SETBP1 STAG2 U2AF1
Column: 41375_2026_3072_MOESM1_ESM.docx-0-ABL1

Genes (9): CDKN2A EED GATA1 JAK2 NRAS PTEN SF3B1 STAT3 WT1
Column: 41375_2026_3072_MOESM1_ESM.docx-0-ASXL1

Genes (10): CEBPA ETNK1 GATA2 JAK3 MPL PAX5 PTPN11 SH2B3 STAT5B ZRSR2
Column: 41375_2026_3072_MOESM1_ESM.docx-0-BCOR

Genes (9): CSF3R ETV6 GNAS KDM6A MYD88 PHF6 RAD21 SMC1A SUZ12
Column: 41375_2026_3072_MOESM1_ESM.docx-0-BCORL1

Genes (9): CUX1 EZH2 IDH1 KIT NF1 PIGA RIT1 SMC3 TET2
Column: 41375_2026_3072_MOESM1_ESM.docx-0-BRAF

Genes (9): DDX41 FBXW7 IDH2 KMT2A NOTCH1 PPM1D RUNX1 SRSF2 TP53
Column: 41375_2026_3072_MOESM1_ESM.docx-0-CALR

Paper: PMC13612212
